Paper: PMC9774107
Source: Rummagene, which extracts columns of genes from supplementary tables. Genes are given as human symbols even where the study used another organism, and not in the table's order.

Column: animals-12-03521.pdf-2-Gene_Name
Genes (23): COL8A2, LOXL2, COL5A1, COL6A3, SERPINH1, ACSL4, LOX, SERPINE2, ADAMTS2, LEPR, COL15A1, FABP2, ADAMTSL2, SLC36A3, SPARC, COL1A1, P3H3, LOXL1, SREBF1, FKBP10, COL3A1, COL1A2, MMP3

Column: animals-12-03521.pdf-3-Gene_Name
Genes (16): ACACA, MOGAT2, CISH, COL22A1, ELOVL6, PLCE1, PIP4K2C, ST8SIA4, ACLY, ALDH1A2, DPM2, SGMS2, SCD, SLC36A2, FASN, APOA4
